Paper: PMC5061576
Source: Rummagene, which extracts columns of genes from supplementary tables. Genes are given as human symbols even where the study used another organism, and not in the table's order.

Column: v1.xml-Table_2-On_orNearbyGene
Genes (5): RTEL1, ACYP2, ZNF208, TERT, NAF1
